Source: Rummagene, which extracts columns of genes from supplementary tables. Genes are given as human symbols even where the study used another organism, and not in the table's order.

Genes (49): GPC5, ZNF775, ZNF283, CCL5, ZNF234, PLAUR, GRM8, GIMAP8, ABCA6, IRGC, ZNF404, KCNN4, FOCAD, ABCA10, CCL16, HEATR9, MDGA2, GIMAP7, IQSEC3, ENTREP2, FOXM1, WASHC1, ABCA9, LSAMP, RHNO1, CYRIA, GAS2L2, TAF15, GDA, ZNF45, CCL14, ZNF800, LYPD5, TENT5A, NRIP2, MMP28, ZNF235, TTC21B, ZNF226, SCN1A, ITFG2, RASL10B, MLLT3, FKBP4, SMG9, TULP3, ZNF227, VEGFC, TEX52
Column: pone.0258216.s003.xlsx-S3_table-Gene_name
Caption: candidate genes in the vicinity of the SNP locations, were identified (± 100 Kb, **S3 Table**)  Potential candidate genes associated with interaction effects for test-day and lactation production traits.a: TMY = first test-day milk yield; TFP = first test-day fat percentage; TFY = first test-day fat yield; TPP = first test-day protein percentage; TPY = first test-day protein yield; TSCS = first test-day somatic cell score; LMY = first lactation milk.(XLSX)  Click here for additional data file

Genes (21): VPS28, DGAT1, GML, RHPN1, GOLGA7, MAPK15, ZC3H3, THRB, PTK2, GINS4, MAF1, FAM135B, SCRIB, IQANK1, PLEC, ZFTRAF1, EEF1D, CSGALNACT1, TSNARE1, ADGRB1, TRAPPC9
Column: pone.0258216.s001.xlsx-Test-day_fat_percentage-Candidate_gene_harboring_suggestive_SNP
Caption: when considering only unique SNPs. Detailed information for the suggestive SNPs is given in **S1 Table**  Suggestive SNPs and potential candidate genes associated with main effects for test-day and lactation production traits.(XLSX)  Click here for additional data file

Genes (12): GINS4, IQANK1, RHPN1, DGAT1, SCRIB, MAF1, GML, ZFTRAF1, VPS28, PTK2, MAPK15, PLEC
Column: pone.0258216.s001.xlsx-Test-day_fat_yield-Candidate_gene_harboring_suggestive_SNP

Genes (12): GMDS, ZFTRAF1, PLEC, ADAM15, HCN1, CENPC, DGAT1, EFNA1, VPS28, DCK, SH3BP5, EXOC2
Column: pone.0258216.s001.xlsx-Test-day_protein_percentage-Candidate_gene_harboring_suggestive_SNP

Genes (15): PTPRO, VPS28, SCRIB, EPS8, MAPK15, RHPN1, PLEC, ZFTRAF1, MGP, DGAT1, MAF1, EEF1D, ZC3H3, IQANK1, ADGRB1
Column: pone.0258216.s001.xlsx-Lactation_milk_yield-Candidate_gene_harboring_suggestive_SNP

Genes (28): VPS28, MAF1, GML, NIM1K, EPS8, GRIN2B, SCRIB, RERG, PLEC, LRP6, ZC3H3, MAPK15, RHPN1, TRAPPC9, RGS22, ZFTRAF1, PIK3C2G, PTPRO, ADGRB1, MGP, MRPS30, IQANK1, DGAT1, TSNARE1, EFNA1, GHR, PLEKHA5, EEF1D
Column: pone.0258216.s001.xlsx-Lactation_fat_percentage-Candidate_gene_harboring_suggestive_SNP

Genes (16): ADGRB1, BRD7, EEF1D, MAF1, CSTF3, GML, DGAT1, VPS28, IQANK1, PLEC, RHPN1, MAPK15, SCRIB, TSNARE1, ZFTRAF1, ZC3H3
Column: pone.0258216.s001.xlsx-Lactation_fat_yield-Candidate_gene_harboring_suggestive_SNP

Genes (41): DENND4B, ADAM15, GHR, ADGRB1, MRPS30, C7, MAPK15, PAAF1, EFNA1, DCK, RHPN1, VPS28, TRAPPC9, GANAB, NIM1K, PKD2, DAPK2, SCRIB, RGS22, TSNARE1, EEF1G, SDC2, RNF19A, HCN1, ZFTRAF1, EPS8, SLC4A4, LMBR1L, ZC3H3, SLC39A1, CCL28, STK3, DGAT1, PLEC, MAF1, VPS13B, IQANK1, USP3, SLC22A12, FCHSD2, RGMA
Column: pone.0258216.s001.xlsx-Lactation_protein_percentage-Candidate_gene_harboring_suggestive_SNP

Genes (7): SLC4A4, SPRED2, PLEC, ZFTRAF1, DGAT1, MAF1, VPS28
Column: pone.0258216.s001.xlsx-Lactation_protein_yield-Candidate_gene_harboring_suggestive_SNP

Paper: PMC8516222
